Source: Rummagene, which extracts columns of genes from supplementary tables. Genes are given as human symbols even where the study used another organism, and not in the table's order.

Genes (37): HDAC4 PPARG SCN3A SCN4A CDKN1A PPARD SCN4B ACADSB SCN10A ODC1 ALDH5A1 SCN1A SCN7A HDAC10 CD274 SCN11A HDAC11 SCN2B HDAC2 SCN2A OGDH HDAC8 SCN1B SCN5A SCN8A SCN9A HDAC3 HDAC6 ABAT HDAC9 HDAC1 GSK3A SCN3B HDAC5 HDAC7 HGF PPARA
Column: 40360_2026_1167_MOESM4_ESM.xlsx-Sheet1-Valproic_acid

Genes (12): SCN10A CHRNA4 SCN2A NR1I2 SCN5A SCN1A SCN7A SCN11A SCN4A SCN8A SCN3A SCN9A
Column: 40360_2026_1167_MOESM4_ESM.xlsx-Sheet1-Carbamazepine

Genes (13): GRIN3B GABRA1 GRIA2 GRIN2D GRIN2B GRIN3A CHRNA7 NR1I2 GRIN2A GRIN1 CHRNA4 GRIK2 GRIN2C
Column: 40360_2026_1167_MOESM4_ESM.xlsx-Sheet1-Phenobarbital

Genes (17): CACNB1 CACNB3 SCN8A CACNA1C CACNB4 SCN5A CACNA1F NR1I2 KCNH2 SCN3A CACNA1D CACNB2 SCN1A CACNA1S CACNA1A SCN2A SCN1B
Column: 40360_2026_1167_MOESM4_ESM.xlsx-Sheet1-Phenytoin

Genes (14): SCN3B SCN2B SCN1B SCN11A SCN8A SCN10A SCN4B SCN9A SCN4A SCN5A SCN7A SCN3A SCN2A SCN1A
Column: 40360_2026_1167_MOESM4_ESM.xlsx-Sheet1-Oxcarbazepine

Genes (41): SCN4A SCN10A GABRA2 ADRA1A GABRG1 HTR3A CACNA1E ADORA1 SCN5A HRH1 ADRA2A SCN11A ADORA2A GABRE SCN9A SCN1A SCN3A SCN7A GABRA3 SCN8A GABRG3 GABRB2 GABRB3 GABRB1 GABRA4 GABRQ GABRP GABRA1 CHRNA1 OPRK1 GABRG2 ADRB1 SCN2A GABRD DRD2 DRD1 HTR2A GRIA1 GABRA5 DRD5 GABRA6
Column: 40360_2026_1167_MOESM4_ESM.xlsx-Sheet1-Lamotrigine

Genes (29): GRIK1 CACNA1S CACNB3 GRIK4 SCN3A CA1 SCN9A SCN11A GRIK2 GRIK5 CACNA1C SCN5A CACNA1F CACNB2 CA2 CACNB1 CA4 GABRA1 SCN7A SCN10A SCN4A SCN2A CA3 SCN8A SCN1A CACNB4 CACNA1E GRIK3 CACNA1D
Column: 40360_2026_1167_MOESM4_ESM.xlsx-Sheet1-Topiramate

Genes (5): SCN10A SCN9A SCN11A SCN3A DPYSL2
Column: 40360_2026_1167_MOESM4_ESM.xlsx-Sheet1-Lacosamide

Paper: PMC13501820
